Paper: PMC8668920
Source: Rummagene, which extracts columns of genes from supplementary tables. Genes are given as human symbols even where the study used another organism, and not in the table's order.

Column: 41419_2021_4415_MOESM4_ESM.docx-1-Primary_Antibodies_1
Caption: Suppl. materials
Genes (15): BAD BAK1 BAX BBC3 BCL2 BCL2L1 BCL2L11 BCL2L2 BID BOK CDC27 GAPDH MCL1 PARP1 PMAIP1
